Paper: PMC5635470
Gene lists read by software from the paper's tables and supplementary files (Rummagene). Names were converted to human gene symbols, whatever the organism studied; row order is not kept.

Column: BMRI2017-2320932.nxml--Drug_target
Caption: FDA approved anti-RA drugs. We list these drug targets and corresponding anti-RA drugs in **Table 2**  Genes encoding drug targets for FDA approved anti-RA drugs that appear in the network modulesJAK1TofacitinibIL1BTocilizumabEtanerceptBiotech agentsDMARDsIL1R1PTK2BMAPK3CHUKSulfasalazinePDPK1BCL2
Genes (8): BCL2, CHUK, IL1B, IL1R1, JAK1, MAPK3, PDPK1, PTK2B
